Paper: PMC5785435
Gene lists read by software from the paper's tables and supplementary files (Rummagene). Names were converted to human gene symbols, whatever the organism studied; row order is not kept.

Column: v1.xml-Table_1-Gene
Genes (7): EGF EGLN3 KDR RB1CC1 SV2C VEGFA WNK1
